Paper: PMC10637855
Gene lists read by software from the paper's tables and supplementary files (Rummagene). Names were converted to human gene symbols, whatever the organism studied; row order is not kept.

Column: mmc11.xlsx-Sheet0-Symbol; mmc9.xlsx-Consistent_DEGs-Unnamed_6; mmc9.xlsx-Consistent_DEGs-Unnamed_14
Caption: Table S4. The clinical application and drug information of the 31 consistently differentially expressed genes in two PTC scRNA-seq datasets
Genes (26): CCL5, GNLY, GZMH, FLT1, IGFBP7, CST7, HLA-DRA, RGS5, KRT7, RAMP2, GZMB, PRF1, VWF, COXFA4L2, KLRD1, TAGLN, HLA-DPB1, LYZ, CCL4, PLPP1, CLU, MGP, PLVAP, FGFBP2, CD79A, NKG7

Column: mmc9.xlsx-All_110_DEGs_GSE184362-gene
Caption: Table S2. The 31 genes with consistently differential expression between two PTC scRNA-seq studies
Genes (95): CTSL, GNG11, SPARCL1, KRT7, C1QB, GZMK, TAGLN, SFRP2, C1QC, CFD, CAV1, CD74, MT1X, LTB, LYZ, FGFBP2, GZMH, MS4A1, CST7, GZMB, THY1, HSPA1A, ACTA2, TG, VWF, IL32, IGFBP7, S100A8, TFF3, HMOX1, CD37, TYROBP, CSTB, CXCL10, RAMP2, CTSD, CD79A, HLA-DQB1, HLA-DPB1, CD79B, ECRG4, RGS5, IGFBP6, NKG7, MS4A6A, WFDC2, C1QA, HLA-DRA, CCL17, COL3A1, A2M, IL7R, GPNMB, FABP4, NCOR2, SPP1, CTSZ, CCL18, CCDC80, HLA-DRB1, COL1A1, CCL5, GNLY, DCN, EPCAM, AIF1, SPON2, FTL, CCL4, LUM, KLRD1, CXCL13, MGP, CLU, CCL2, CD3D, MGST1, FCER1G, PLPP1, CCL21, PLAC9, COXFA4L2, TNFRSF4, TIMP3, APOC1, COL1A2, GZMA, FLT1, IGFBP5, SFRP4, TNFRSF18, PRF1, CD2, TCL1A, PLVAP

Column: mmc9.xlsx-All_80_DEGs_GSE191288-gene
Caption: Table S2. The 31 genes with consistently differential expression between two PTC scRNA-seq studies
Genes (69): C1QA, RGS5, CXCR4, IGFBP7, CXCL8, CALCRL, S100A6, KAZN, HSPG2, CALD1, SAMSN1, NKG7, RAMP2, FGFBP2, ICOS, LHFPL6, APLP2, FN1, LYZ, KRT7, IL7R, TAGLN, HLA-DRA, FLT1, MGP, FRMD3, PTPRC, HLA-DPA1, IL1B, KLRD1, GNLY, ECRG4, AQP1, TG, COL1A2, COL1A1, KRT8, PLPP1, NHERF2, NPC2, CNOT6L, PLVAP, KRT19, COL3A1, CCL3, VWF, GZMH, IL32, C1QB, GZMB, TNFAIP3, SERPINA1, KRT18, PRF1, HLA-DRB1, ARMCX3, TENM1, CLU, CCL4, CST6, CD79A, COXFA4L2, PDE4C, CCL5, PECAM1, SLC34A2, PTPRM, HLA-DPB1, CST7
